Paper: PMC8634942
Gene lists read by software from the paper's tables and supplementary files (Rummagene). Names were converted to human gene symbols, whatever the organism studied; row order is not kept.

Column: Table_1.docx-0-β-actin
Caption: to β-actin and was determined using 2-ΔΔCT calculation method. Primer sequences were shown in **Supplementary Table 1**  Click here for additional data file
Genes (8): IL6 IL2 IL10 TSLP IL4 IL13 IL5 TNF
